Gene lists read by software from the paper's tables and supplementary files (Rummagene). Names were converted to human gene symbols, whatever the organism studied; row order is not kept.

Genes (13): BCL2, BNIP3L, CCAR2, CHD3, FGFR1, GAPDH, KIR2DL4, PPP3CC, SMARCA4, STMN4, TERT, TNFRSF10A, TNFRSF10C
Column: pone.0138248.s003.docx-0-Genes_that_were_significantly_upregulated_in_MM_cells_with_del_8_p21_with_respect_to_MM_cells_without_del_8_p21_p_0_05_unpaired_t-test_2
Caption: region. The full list of genes and TaqMan® assay IDs can be found in **S1 Table**  List of genes analyzed by quantitative RT-PCR.(DOCX)  Click here for additional data file

Paper: PMC4574561
